Paper: PMC5608970
Source: Rummagene, which extracts columns of genes from supplementary tables. Genes are given as human symbols even where the study used another organism, and not in the table's order.

Column: mmc2.xlsx-Receptors-Unnamed_1; mmc2.xlsx-R_Primers-Oligonucleotide_primers_and_linker_sequences_for_Rhodopsin-family_receptors_studied
Caption: the HEK293T cell transcriptome. mRNA encoding 65 Rhodopsin-family GPCRs was detected in HEK293T cells (**Data S1**)  Data S1. Oligonucleotide Primers and Linker Sequences for Non-Rhodopsin Family GPCRs and ChimerasThe file named “Supplementary Data” contains the RNA expression levels, in HEK 293T cells, for each of the receptors studied, along with the results of the statistical analysis of the types-1 and -3 BRET experiments, and lists of the primers used to clone the Rhodopsin- and non-Rhodopsin-family receptors
Genes (65): HTR1D, GPR161, EDNRA, NPY1R, OPRL1, C5AR1, PTGER4, CCR10, P2RY1, HRH2, HTR6, BDKRB2, OXGR1, GPER1, ADORA1, GPR83, F2R, GPR3, HRH1, OXER1, PTGER3, P2RY2, ACKR4, F2RL1, GPR27, HTR2B, CHRM3, LGR4, GPR68, CCKBR, P2RY11, HTR7, PTAFR, LTB4R, OPN3, AGTR1, S1PR3, GPR37, LPAR2, HTR2C, LPAR3, OPN1SW, S1PR2, PTGFR, GPR78, ADRA2C, PTGER2, ADORA2A, S1PR5, TBXA2R, SSTR2, LTB4R2, GPR61, GPR35, ADRB1, GPR50, CCR6, GPR176, LGR5, PTGDR2, OR4D1, QRFPR, LPAR1, S1PR1, CXCR4

Column: mmc2.xlsx-Receptors-Unnamed_2
Genes (45): LTB4R2, GPR50, PTGER3, PTAFR, EDNRA, LPAR3, CCR6, GPR176, PLEKHM1, GPR3, OPRL1, OPN1SW, OR4D1, P2RY2, LPAR1, S1PR5, OXER1, S1PR1, NPY1R, LPAR2, S1PR2, GPR27, LTB4R, CCKBR, SSTR2, GPR61, QRFPR, LGR5, CXCR4, C5AR1, GPR35, PTGER4, GPR161, GPR83, GPR78, LGR4, ACKR4, GPR68, HRH2, OPN3, CCR10, HRH1, S1PR3, OXGR1, GPER1

Column: mmc2.xlsx-Receptors-Unnamed_3
Genes (31): LTB4R, LGR4, GPR161, CCKBR, PTGDR2, CCR10, GPR68, BDKRB2, C5AR1, S1PR2, AGTR1, GPR37, P2RY1, LGR5, OPRL1, P2RY2, QRFPR, OPN3, S1PR5, PTAFR, OXGR1, S1PR3, LTB4R2, LPAR3, GPR61, SSTR2, OR4D1, TBXA2R, GPER1, LPAR2, OXER1

Column: mmc2.xlsx-BRET_Experiments-BRET_assay_and_expression_metrics_for_all_receptors_studied
Genes (56): P2RY2, CCKBR, LTB4R2, FZD1, GPR83, PTAFR, FZD2, PTGER3, FZD7, CCR6, FZD10, TAS2R20, GPR50, TAS2R4, TAS2R14, S1PR3, GPR68, TBXT, CCR10, EDNRA, FZD9, OPN3, ACKR4, SMO, GPR78, LPAR3, GPR35, RHOH, S1PR5, HRH2, PLEKHM1, NPY1R, QRFPR, TLR5, NR5A2, GPR3, LGR5, HRH1, LGR4, GPR176, SSTR2, OXER1, GPR27, LPAR2, OXGR1, FZD5, LPAR1, S1PR2, OPN1SW, OPRL1, GPR61, C5AR1, TAS2R19, CXCR4, GPER1, LTB4R
